Paper: PMC8570321
Source: Rummagene, which extracts columns of genes from supplementary tables. Genes are given as human symbols even where the study used another organism, and not in the table's order.

Column: Table_1.xlsx-S2-Unnamed_1
Caption: and Affymetrix Human Genome U133. We downloaded the raw array Affymetrix® “CEL” files ( **Table S7**)  Summary of publicly available datasets used for this study  Click here for additional data file
Genes (678): AP3D1, SLC7A2, HSPBAP1, SACK1H, PRICKLE2, SLC25A39, ZNF692, C2orf68, DLG5, ADAMTSL2, ENAH, ZBTB42, PRKDC, GPR137C, GLTPD2, ACBD6, MCM6, ZNF3, FLAD1, HEY1, ARMC1, C8A, PDE4B, BAP1, MGLL, STEAP3, BSG, ZNF280C, PUF60, DAP3, ZWINT, TDRKH, XK, RPS6KC1, MFAP4, RNF43, PSMD13, MCM2, SDS, ATP6V0D1, ADAMTS1, TIMD4, NEU4, KIF4A, ATP13A1, PLCB1, UHRF1, ANGPTL1, VPS45, UGT3A1, SLITRK6, FAM43A, DLAT, TBC1D16, FASTKD3, CANX, EDIL3, CDK5, CCNB2, DYNLT5, DUSP1, SCD, CENPW, SPAG5, GIPC2, ZNF43, DTL, SETDB1, PRC1, PARP12, FEZ1, NTAQ1, MPDZ, NAT1, HPGD, TM9SF4, ALDH4A1, SMARCA4, ARID4B, MANEAL, PACC1, UEVLD, KIF14, EZH2, PCBP4, ZWILCH, HIP1, MAP2K2, RHOC, CCDC91, LPA, CD163, ITGA6, COG2, DNAJC13, ALG1, DCAF4, RUVBL1, ADAT1, RTN4IP1, DNAH14, CLEC4G, FYB2, NEK3, SLC25A43, PCNX3, PRMT3, TTC13, IRX3, ATP6V0B, ELFN1, SMG7, EDNRB, CYP26A1, ALPL, ECRG4, JDP2, SKA2, C1orf198, CAMLG, HGFAC, PHF20L1, LSM11, PPP4R1, PGM1, CDKN2C, SLF1, FERMT2, ZNF623, ASPA, TPX2, PTGER2, CBX4, VIPR1, GPI, TSLP, DEPDC1B, CCDC22, HMGXB4, NLK, SEC24C, FCN3, ACADSB, TIPRL, GNA14, SLC33A1, PRAG1, THOC2, ZNF318, DHODH, EIF5B, NAMPT, CELSR3, CLEC1B, AADAT, CCDC34, EPRS1, HAO2, RHBDD3, LNPEP, TAP2, IRF8, TUBG1, SCRIB, ACLY, ZFYVE26, RSRC1, FBXO45, EGFR, SFN, FAM110C, GRAMD1C, SRXN1, UMPS, PCDH9, CTBS, RCBTB2, PALM2AKAP2, KLKB1, EPHA2, THRSP, ATL3, HLTF, DDX41, GM2A, PARG, SLU7, BCAT1, CDK5RAP2, COMMD2, CYBRD1, MRPS12, ANXA11, FSAF1, AKR1D1, SRD5A3, ASTN2, ITGA9, SERPINA4, DBR1, GPR65, SLC17A2, N4BP2L1, PPP1R16A, DHX57, RFT1, TXN, SPA17, UNC93A, TIMM29, AIFM2, CENPN, GNPAT, SHBG, NNMT, NR4A3, TPST1, NHP2, SLC23A2, NUP43, SMURF2, PRP4K, IGFALS, NIN, OIT3, HBB, MS4A6A, NEDD4L, FABP5, CDC25C, PCLAF, SLC2A9, LRG1, TGDS, SELE, APCS, PYGB, NSFL1C, CAPN3, NGFR, SLC16A4, MAP4K2, SLC46A3, PRUNE1, FAM151A, ADAR, CYP2J2, LRRC57, VSIG4, TIAM1, PSMD4, FBXO8, RFC1, FAABTP, CD4, CETP, ROBO1, OLA1, SLC22A1, EFR3A, TP53I3, ELL2, ZNF200, FBP1, STMN1, CA2, EGR3, ITGB3BP, ELN, LARP1B, PLD1, UFC1, ALDH8A1, TMEM47, NSUN5, NUSAP1, GLT1D1, CLTRN, TAP1, ZG16, CFHR3, HS3ST3B1, FOXO1, INMT, EPHX2, ENTPD6, ONECUT2, DAXX, RIMOC1, DNAJC2, MFSD2A, RMI1, LIG1, EVI2B, GLUD1, GBA3, FDPS, FPR2, KCNN2, EGR1, EXOC6B, RAB3B, RCAN1, DAB1, BBLN, ENPEP, NUB1, TIGD1, SEC61A1, SATB1, SLC39A13, MRPS21, BLOC1S3, MRAS, KIF15, RARA, VARS1, CLEC4M, DCTN4, STXBP1, SQLE, SELL, AKR1C3, DZIP3, RACGAP1, IPO9, SMYD2, C17orf75, SCG5, SAC3D1, TP53BP2, ERMP1, FAM20B, RNF152, NCAPG, ACVR1C, CBR4, CSRNP1, FIBP, SLC38A6, GALNT10, RNF125, CTNNA1, FITM1, TAX1BP1, BLNK, BARD1, NUAK1, TTLL4, TRIM45, PGCKA1, SPATS2, SRGN, CLGN, ANKRD27, DRAP1, STEAP4, NR4A1, STX6, CDH19, MTR, IGF1, ESF1, PBLD, FASTK, TCF19, KMO, TAF1A, FAT1, RPL22L1, CYP4V2, GPR158, ALDH3A1, MYOM2, FOSB, C1RL, PPIA, ADRB1, VPS16, NSMCE2, PHYHD1, TGFBR3, CYP2R1, HAL, PXK, SLC19A2, GLDC, TOPBP1, NEK4, E2F3, RRP15, CYP4X1, C8orf33, FYCO1, NUDCD3, VNN1, TAF10, AVPR1A, C9, SLITRK3, GADD45G, ZNFX1, TENT5C, KLF13, PLOD3, TPD52L1, CYP4A11, CXCL2, KLHL27, LPL, ACACA, AP4E1, IQCE, GSTZ1, SEC24B, FKBP14, CDIN1, ZNF184, RSPO3, MIF4GD, BCAP31, FOXP1, PROZ, PDXK, GASK1A, PRG4, PRCC, IYD, HDAC5, RTL8C, NME6, GTF2E1, UBE3B, ANO10, TERB2, ZSCAN16, GHR, GSTM2, GINS1, PHF14, PTPRG, SREBF2, CFI, KIF3B, PLEKHA5, MEFV, CLASP2, P2RY13, AVL9, ST3GAL6, MS4A7, GLYAT, CNDP1, NUF2, MAP4, TIMM50, DPYD, HERC2, DTD1, SHMT1, F11, OPTN, SYNPO2, KCTD6, INTS1, SLC45A3, SPTAN1, NAA40, ACOX2, PRKAR2B, MCM3, MSL1, GPATCH4, APOF, CXCL12, MAN1C1, CASK, SERTAD1, SOCS2, MAD2L1, TTK, CEBPG, SGK1, TPR, COL14A1, PSMG3, MCM4, GSPT2, ABHD12, ZSCAN2, FASN, ODR4, EIF2B2, BPTF, IDO2, CARM1, ECM2, ATF3, MKI67, ETS2, DHX35, VAMP4, TOP2A, CSRP2, PNPLA7, SEMA4F, BANF1, PSMC4, CYP2C9, COLEC10, SQSTM1, SDHB, USP3, MELK, DHX30, CYP2C19, PEA15, CCNE2, CDC23, DLGAP5, C11orf71, MICB, MCC, SUCNR1, DNALI1, NDRG3, KIF3A, TTL, IFITM1, HABP2, ABI3BP, TULP3, ZNF138, CWC27, A2M, KLHL5, RTL8A, H1-0, BCLAF3, VPS28, CCDC124, KBTBD11, EHD3, SKAP2, SMIM29, USP49, CRHBP, SAMD5, CDA, SNRPA, CYP2A6, ETFDH, FCHO2, CIDEB, BMPER, HSPA4, CLN8, RNF187, OTUD6B, FIGNL1, ADSS2, PSME3, ADAMTSL3, FBXO15, FDFT1, CPN1, TMEM185B, KIF13A, KCNMA1, ADH6, SYNE1, AAGAB, TLR4, CYP2C18, ACYP1, SLC26A2, TNFSF4, HCLS1, ARRDC4, ASH1L, CYP1A2, ERRFI1, ACTR3C, RO60, OAT, VPS41, TAGLN2, RBCK1, FAM13C, MRPS14, MARCKS, IL33, ACMSD, RIOX1, NDFIP2, FOXP4, DNMT3B, IL13RA2, KLHL12, ZFP36, ZNF282, SMC4, SAMSN1, LCAT, GJB2, TRMT1, CRNKL1, TERF1, IL18R1, FLVCR1, SLC9A6, TBCE, TBC1D20, TRAF5, ENO3, ZNF101, PYCR3, SLC4A2, PLA2G2A, AGXT2, BLTP2, AGPAT1, PALM3, ANTKMT, FIRRM, APOL1, EXOC2, STAB2, MBL2, ARHGEF18, ARPC5, C17orf58, GADD45B, DPAGT1, H2BC9, TRNT1, SARDH, NCOA3, CCAR1, ABCF2, GPATCH2, C7, CS, DPT, BCHE, EHMT2, HSD17B2, UBE2Q1, NACC1, ASPG, PLPP3, NCSTN, TLR2, ZNF782, GBE1, THBD, IFT81, RAD50, NDUFAF2, CCNA2, AURKA, FANCA, KHK, CDC20, SLC25A40, TOR3A, DNAJC9, NR0B2, MSRA, FXYD1, PDZRN4, DDX10, C1orf216, C1R, HGS, CP, DUT, RCAN3

Column: Table_1.xlsx-S3-upregulated-DEGs
Caption: and Affymetrix Human Genome U133. We downloaded the raw array Affymetrix® “CEL” files ( **Table S7**)  Summary of publicly available datasets used for this study  Click here for additional data file
Genes (39): NCSTN, TPX2, MELK, SACK1H, EHMT2, ID1, NUF2, SMARCA4, MCM4, FLVCR1, BPTF, SEMA4F, CTNNA1, PHF14, ROBO1, RACGAP1, FIRRM, CDC25C, MCM3, CLGN, EPRS1, PRKDC, MCM6, TOR3A, DAXX, TOP2A, MKI67, TP53BP2, KIF14, CELSR3, CWC27, ACLY, BAP1, MAP4K2, PACC1, KIF15, PLCB1, HDAC5, MCM2

Column: Table_1.xlsx-S3-downregulated-DEGs
Caption: and Affymetrix Human Genome U133. We downloaded the raw array Affymetrix® “CEL” files ( **Table S7**)  Summary of publicly available datasets used for this study  Click here for additional data file
Genes (16): C8A, ADAMTSL2, LPA, SYNPO2, ID1, HGFAC, ERRFI1, BMPER, THRSP, LCAT, CLEC1B, CP, CDH19, NR4A1, MYOM2, CYP2C9
